Paper: PMC5390115 (part 36 of 38)
Source: Rummagene, which extracts columns of genes from supplementary tables. Genes are given as human symbols even where the study used another organism, and not in the table's order.

Column: mmc3.xlsx-DE_Lists_Exp_2-Unnamed_24
Genes (2031): A2M, A4GALT, ABCA2, ABCA3, ABCA4, ABCA5, ABCA6, ABCA8, ABCB1, ABCB11, ABCB9, ABCG1, ABCG2, ABHD15, ABI3, ABI3BP, ABL2, ABLIM3, ABTB1, ACAT1, ACE, ACKR3, ACOT9, ACOX3, ACP5, ACSL5, ACSS1, ACTA2, ACVRL1, ACYP2, ADAM15, ADAM17, ADAM9, ADAMTS1, ADAMTS18, ADAMTS4, ADAMTS6, ADAMTS9, ADAMTSL1, ADARB1, ADCK5, ADCY4, ADCY7, ADGRA2, ADGRF5, ADGRG1, ADGRG6, ADGRL4, ADIRF, ADORA2A, ADTRP, AFAP1, AFAP1L1, AGAP3, AGFG2, AGPAT3, AHNAK, AHNAK2, AHR, AHRR, AIP, AK1, AKAP12, AKIP1, AKT1, AKT3, ALCAM, ALDH1A1, ALDH1A2, ALDH2, ALX1, AMFR, AMIGO2, ANGPT2, ANGPTL2, ANGPTL4, ANKAR, ANKRD1, ANKRD13D, ANKRD36, ANKRD44, ANKRD55, ANP32B, ANPEP, ANTXR2, ANXA1, ANXA2, ANXA2R, ANXA3, ANXA4, ANXA5, ANXA6, AP1B1, AP1M1, AP1S1, AP4B1, AP5S1, APBA1, APBB1, APLN, APLP2, APMAP, APOBEC3B, APOD, APOL1, APOL2, APOL3, APOL6, APOLD1, APP, APPBP2, AQP1, ARFGAP3, ARHGAP10, ARHGAP18, ARHGAP20, ARHGAP22, ARHGAP24, ARHGAP29, ARHGAP31, ARHGAP6, ARHGDIA, ARHGDIB, ARHGEF12, ARHGEF15, ARHGEF17, ARHGEF28, ARHGEF3, ARHGEF37, ARID5B, ARL2BP, ARL4A, ARL6IP4, ARL6IP5, ARMCX3, ARPC1B, ARPC3, ARPC5, ARRB1, ARRDC2, ARRDC3, ARSA, ARSD, ARSJ, ART4, ASAP2, ASB8, ASB9, ASGR1, ASL, ASPH, ASRGL1, ATF6, ATF6B, ATG4A, ATG7, ATL3, ATOH8, ATOSA, ATOSB, ATOX1, ATP10D, ATP2B4, ATP5F1E, ATP6AP1, ATP6V0D1, ATP6V0E1, ATP7A, ATP8B1, ATP9A, ATXN1, B2M, B3GALT4, B3GAT3, B3GNT5, B3GNT8, B4GALT1, B4GALT7, BACE1, BACE2, BAD, BAG3, BAHCC1, BAZ1A, BBS12, BBS2, BCAP29, BCAR3, BCL10, BCL3, BCL6, BCL6B, BCL7C, BCORL1, BEND7, BFSP1, BGN, BHLHE40, BIRC3, BIVM-ERCC5, BLVRA, BLVRB, BMP1, BMP2, BMP4, BMP6, BMPR2, BMX, BNC1, BOLA1, BORCS6, BORCS7, BORCS8, BRI3, BST1, BST2, BTBD19, BTBD6, BTG1, BTG2, BTN3A1, BTN3A2, BTN3A3, C11orf91, C11orf96, C19orf33, C1GALT1C1, C1QTNF5, C1QTNF6, C1RL, C1orf115, C1orf54, C2CD4A, C5, C5orf63, C6orf89, C8orf48, CACNB3, CALCOCO1, CALCOCO2, CALCRL, CALHM2, CALHM5, CALR, CAMK1, CAMK2D, CAMTA2, CANT1, CAPN2, CAPZA2, CARD16, CARD19, CARD6, CARD8, CASP1, CASP4, CASP5, CASP7, CAST, CASTOR1, CAT, CAV1, CAV2, CAVIN1, CAVIN2, CBR3, CCDC107, CCDC126, CCDC149, CCDC159, CCDC167, CCDC191, CCDC22, CCDC32, CCDC50, CCDC68, CCDC71L, CCDC80, CCDC85A, CCDC90B, CCDC92, CCDC9B, CCL14, CCL2, CCM2L, CCN1, CCND3, CCNDBP1, CCNG2, CCPG1, CCRL2, CD109, CD151, CD163L1, CD274, CD34, CD40, CD44, CD46, CD47, CD55, CD59, CD63, CD68, CD69, CD82, CD9, CD93, CD99, CD99L2, CDADC1, CDC25B, CDC37, CDC42EP1, CDC42EP3, CDC42EP5, CDC50A, CDH11, CDH13, CDH5, CDK17, CDK19, CDKL1, CDKN1A, CDKN2A, CDKN2B, CDKN2C, CDKN2D, CDYL2, CEACAM1, CEACAM21, CEP112, CEP126, CEP55, CEP89, CERCAM, CES2, CFAP45, CFH, CFI, CFL2, CH25H, CHCHD2, CHD3, CHMP2A, CHMP3, CHMP4A, CHMP6, CHN2, CHPF2, CHRNA1, CHST1, CHST15, CHSY3, CIB1, CIBAR1, CIDEB, CKAP4, CKLF, CLBA1, CLCF1, CLDN11, CLDN5, CLEC14A, CLEC1A, CLEC2B, CLIC1, CLIP1, CLIP4, CLK3, CLMB, CLN5, CLTB, CMPK1, CMTM3, CNPY4, CNRIP1, CNTNAP1, CNTNAP3, CNTNAP3B, COBLL1, COL12A1, COL13A1, COL15A1, COL3A1, COL4A1, COL4A2, COL4A5, COL5A1, COL5A2, COL8A1, COLEC12, COLGALT1, COMMD3, COMMD3-BMI1, COMT, COPZ2, CORO1B, CORO1C, CORO7-PAM16, COX7A1, CPA3, CPEB2, CPNE2, CPNE5, CPNE8, CPPED1, CPQ, CPT1A, CPTP, CRACDL, CRACR2A, CRAT, CREBRF, CRELD1, CRELD2, CRIM1, CRIP1, CRIP2, CROT, CRTAC1, CRTC3, CRYL1, CSF1, CSF2RB, CSGALNACT1, CSGALNACT2, CSRP1, CST3, CTBS, CTDSP1, CTHRC1, CTIF, CTSA, CTSB, CTSF, CTSL, CTSO, CTSS, CTSZ, CTTNBP2NL, CUBN, CUEDC1, CUEDC2, CUL9, CXCL1, CXCL16, CXCL2, CXCL8, CXCR4, CYB561A3, CYB5D2, CYB5R1, CYB5R3, CYP1A1, CYP27A1, CYRIA, CYSTM1, CYTH1, DAB2, DACH1, DAP, DAPK2, DAZAP2, DBNL, DCAF6, DCBLD1, DCHS1, DCTN3, DCUN1D3, DDB2, DDIT4, DDIT4L, DDR2, DDX60, DDX60L, DECR1, DEGS1, DENND3, DENND4A, DEPP1, DERA, DGKA, DGKH, DGKQ, DGLUCY, DHRS3, DHX32, DIPK1B, DIPK2B, DIRAS3, DISC1, DKK1, DKK3, DLC1, DLL4, DMTN, DNAAF9, DNAH1, DNAH8, DNAI4, DNAJA4, DNAJB4, DNAJB9, DNAJC12, DNAJC15, DNAJC3, DNAJC6, DNASE1L1, DNASE2, DOCK10, DOCK4, DOCK6, DOCK8, DOCK9, DOK1, DPF3, DPP4, DPP7, DPY19L1, DPYD, DRAM1, DRC4, DTNBP1, DUSP1, DUSP14, DUSP18, DUSP23, DUSP3, DUSP4, DYNC1I1, DYNC1I2, DYNLT3, DYNLT5, DYRK3, DYSF, ECE1, ECM1, ECSCR, EDEM1, EDEM2, EDN1, EEF1AKMT1, EFCAB5, EFEMP1, EFEMP2, EFHD2, EFNA1, EFNB1, EFNB2, EGFL7, EGLN1, EHBP1L1, EHD1, EHD2, EHD4, EHHADH, EIF2B2, ELAPOR2, ELF1, ELF4, ELK3, ELK4, ELMO1, ELOVL1, EMCN, EML3, EMP1, EMP3, ENC1, ENDOD1, ENDOV, ENG, ENKD1, ENTPD1, ENTPD5, EOGT, EOLA1, EPAS1, EPB41L3, EPHA2, EPHA4, EPHB2, EPHX4, EPOR, EPS8, ERAP1, ERAP2, ERG, ERN1, ESAM, ESM1, ETFB, ETHE1, ETS1, EVA1A, EVA1C, EVC, EVI2B, EVI5L, EXOC3L1, EXOC6, EXT2, F2R, F2RL2, FABP4, FADS3, FAHD1, FAM107A, FAM107B, FAM114A1, FAM114A2, FAM124B, FAM151B, FAM161B, FAM167B, FAM174A, FAM241A, FAM3A, FAM43A, FAM50A, FAM78A, FAM89A, FAM89B, FAS, FAT4, FBLIM1, FBN1, FBN2, FBRS, FBXL17, FBXL2, FBXO32, FBXO4, FBXO8, FBXW9, FCGRT, FCHO2, FCHSD2, FCRLB, FCSK, FDXR, FERMT3, FES, FEZ1, FEZ2, FGD5, FGF5, FHIP2B, FILIP1, FILIP1L, FIS1, FKBP7, FKBP9, FLI1, FLNB, FLNC, FLRT2, FLT4, FLYWCH1, FLYWCH2, FN1, FNDC3B, FOS, FOSB, FOSL1, FOSL2, FOXC1, FOXC2, FOXF1, FOXP1, FRMD3, FRMD4A, FRMD4B, FRMD6, FRMD8, FRY, FTL, FURIN, FUT8, FYCO1, FZD1, FZD4, FZD6, G6PD, GAA, GAB2, GABBR2, GADD45A, GADD45B, GALE, GALK2, GALNS, GALNT1, GALNT10, GALNT4, GALNT6, GAS6, GASK1B, GATA2, GATA3, GATA6, GBA1, GBE1, GBGT1, GBP1, GBP2, GBP3, GCLM, GCNT1, GDF15, GDPD5, GGT5, GIMAP1, GIMAP1-GIMAP5, GIMAP2, GIMAP4, GIMAP5, GIMAP6, GIMAP7, GIMAP8, GINM1, GIPC1, GIPC2, GIPC3, GIT2, GJA4, GJA5, GLB1L, GLCE, GLIPR1, GLIS3, GLMP, GLRB, GMFG, GMPR, GNAI2, GNG11, GNG12, GNPDA2, GNPTG, GNS, GPATCH11, GPC1, GPD1L, GPR108, GPR137B, GPR146, GPR162, GPR4, GPR75-ASB3, GPRC5A, GPX1, GPX4, GRAMD1C, GRAP, GRAPL, GRK4, GRK5, GRN, GSAP, GSDMC, GSDMD, GSDME, GSN, GSS, GSTK1, GSTO1, GSTT2, GUCY1A1, GUCY1B1, GUK1, GYG1, H1-0, H2AC18, H2AC19, H2AC8, H2AJ, H2BC18, H6PD, HADHB, HAGH, HBEGF, HBP1, HCFC2, HCLS1, HEBP1, HECA, HECW2, HEG1, HELZ2, HERC3, HERPUD1, HES1, HES2, HEXA, HEXB, HEY1, HFE, HGSNAT, HHEX, HHIP, HIC1, HID1, HIP1R, HLA-B, HLA-C, HLA-E, HLX, HMGCL, HMOX2, HOMER3, HOMEZ, HOPX, HOXA10, HOXA11, HOXA3, HOXA5, HOXA7, HOXA9, HOXB2, HOXB3, HOXB4, HOXB6, HOXB7, HOXB8, HOXC10, HOXC9, HOXD1, HOXD8, HOXD9, HPCAL1, HPS1, HPSE, HRAS, HRH1, HS1BP3, HS3ST1, HSD17B11, HSD17B14, HSD17B2, HSPA12B, HSPA4L, HSPA6, HSPB1, HSPG2, HTATIP2, HTR1B, HTRA1, HTRA3, HYAL2, HYI, IAH1, ICAM1, ICAM2, IDNK, IER3, IER5, IFI16, IFI27, IFI35, IFI44, IFI44L, IFI6, IFIH1, IFIT2, IFIT3, IFIT5, IFNAR1, IFNAR2, IFT43, IGFBP4, IGFBP5, IGFBP7, IHO1, IKBIP, IKBKE, IKBKG, IL10RB, IL11RA, IL13RA1, IL15RA, IL16, IL17D, IL18R1, IL1R1, IL1RAP, IL32, IL33, IL33R, IL3RA, IL4I1, IL6, IL6ST, IMPDH1, INF2, INHBA, INHBB, INKA1, INO80B, INPP1, INPP5D, INSIG2, INSYN2B, INVS, IRAG2, IRAK2, IRAK3, IRAK4, IRF1, IRF2, ISG15, ISG20, ISY1-RAB43, ITFG1, ITGA10, ITGA2, ITGA3, ITGA5, ITGAV, ITGB1, ITGB1BP1, ITGB3, ITGB4, ITGBL1, ITPKB, ITPRID2, ITPRIP, ITPRIPL2, ITSN2, JAG1, JAG2, JAK1, JAK2, JAM3, JCAD, JHY, JOSD1, JOSD2, JUN, JUNB, KANK3, KAT2B, KCNAB1, KCNJ2, KCNN3, KCTD12, KDELR3, KDM6B, KDR, KIAA1549L, KIAA1671, KIF13B, KIFAP3, KIFC3, KITLG, KLF2, KLF3, KLF4, KLF5, KLF6, KLF9, KLHDC8B, KLHL22, KLHL5, KLHL6, KLRG1, KMT5A, KRCC1, KRT7, KRT80, L3MBTL3, LACTB, LAMA3, LAMA4, LAMB1, LAMB2, LAMB3, LAMC1, LAMP1, LAMP2, LAMP3, LAMTOR2, LAP3, LAPTM5, LCA5, LDB2, LDLRAD2, LEPR, LEPROT, LETM2, LGALS1, LGALS3, LGALS8, LGALS9, LHX6, LIG4, LIMCH1, LIMS1, LIMS2, LIMS3, LIPG, LIX1L, LMAN2, LMF2, LMNA, LMO2, LNPEP, LOX, LOXL2, LPAR6, LPCAT2, LPIN1, LPXN, LRIG3, LRP10, LRP5, LRRC27, LRRC32, LRRC7, LRRC70, LRRC8C, LRRK1, LSP1, LTBP1, LTBP2, LTBP3, LTBR, LUM, LURAP1L, LXN, LY75, LY75-CD302, LY96, LYL1, LYRM1, LYSMD2, LYST, LYVE1, MAFF, MALL, MAML3, MAN1B1, MAN2A2, MAN2B2, MANSC1, MAOA, MAP1LC3B, MAP2, MAP3K11, MAP3K20, MAP3K3, MAP3K5, MAP3K6, MAP3K7CL, MAP4K2, MAP7D1, MAPK11, MAPK12, MAPK3, MAPKBP1, MARCHF2, MARCHF3, MARCHF4, MAST4, MBD2, MBNL1, MBNL2, MBTPS1, MCAM, MCTP1, ME1, ME3, MECOM, MEDAG, MEF2C, MEGF9, MEIS1, MEIS2, MEOX2, MERTK, MET, MFNG, MFRP, MFSD1, MGAT2, MGAT4A, MGAT4B, MGAT5, MGLL, MGP, MGST2, MICA, MICAL2, MICB, MICOS10-NBL1, MICOS13, MID2, MIEN1, MIMS2, MLIP, MLKL, MLLT6, MMP1, MMP10, MMP14, MMP2, MMRN1, MMRN2, MOB3A, MOCS2, MORC4, MOV10L1, MPG, MPP1, MPP4, MPZL2, MPZL3, MRC2, MROH1, MRPL24, MRPL53, MS4A2, MS4A6A, MSL3, MSMP, MSN, MSRB3, MSX1, MT1E, MT2A, MTARC2, MTM1, MTSS1, MTUS1, MVP, MX1, MXD4, MXRA7, MYCT1, MYDGF, MYEOV, MYH9, MYL12A, MYL12B, MYL6, MYO1C, MYO1D, MYO5A, MYO6, MYOF, MYORG, MYRIP, MYZAP, NAA20, NAA38, NABP1, NADSYN1, NAGS, NAP1L5, NAPRT, NAT1, NAV3, NBPF15, NCEH1, NCK1, NCOA7, NCR3LG1, NDRG1, NDRG4, NDUFAF3, NDUFB2, NDUFB7, NDUFC2, NECAP2, NEDD4, NEDD9, NEK11, NEK6, NEK7, NEU1, NEXN, NFATC1, NFATC2, NFIA, NFIB, NFIC, NFIX, NFKB1, NFKB2, NHERF2, NHSL2, NIBAN2, NID1, NID2, NIN, NIPAL2, NIPSNAP3A, NLRC5, NLRP1, NLRP2, NMI, NMNAT1, NMRK1, NMT2, NNMT, NNT, NOD1, NOG, NOL3, NOMO2, NOS3, NOSTRIN, NOTCH4, NOX4, NPAS2, NPDC1, NPR1, NQO1, NR2F1, NR2F2, NR3C2, NRCAM, NRGN, NRN1, NRP1, NRP2, NT5E, NTAN1, NTN4, NUAK1, NUCB1, NUCB2, NUDT14, NUDT17, NUDT18, NUDT2, NUDT4, NUPR1, OAF, OAS1, OAS2, OAS3, OAZ1, OAZ3, OPRL1, OPTN, ORAI2, ORAI3, OS9, OSBP2, OSBPL3, OSBPL5, OSCP1, OSGIN1, OSMR, OSTF1, OTOGL, OXSM, P2RX4, P3H1, P3H3, P4HA2, P4HA3, P4HB, P4HTM, PALLD, PALM, PALM2AKAP2, PALMD, PAM, PAPSS2, PARP10, PARP12, PARP14, PARP3, PARP9, PARVA, PARVB, PBK, PBXIP1, PCDH10, PCDH12, PCDH7, PCDH9, PCDHGA11, PCDHGA12, PCDHGA2, PCDHGA4, PCGF5, PCMTD1, PCYOX1L, PDCD1LG2, PDE10A, PDE1A, PDE1C, PDE2A, PDE3A, PDE4B, PDE4D, PDE7B, PDE8A, PDGFB, PDGFD, PDIA5, PDK4, PDLIM5, PDP1, PEA15, PEAR1, PECAM1, PEX11A, PEX11B, PEX6, PFKL, PGBD3, PGF, PHC2, PHETA2, PHEX, PHF11, PHF19, PHLDA1, PHLDA2, PHLDA3, PHPT1, PHYKPL, PIEZO1, PIGB, PIGG, PIGH, PIK3C2B, PIK3CA, PIK3CG, PIM3, PIR, PITPNM2, PITRM1, PKD1L1, PKHD1L1, PKIA, PKIG, PLA2G15, PLA2G4A, PLA2R1, PLAGL1, PLAT, PLAUR, PLCB1, PLCG2, PLCL1, PLD1, PLEC, PLEK2, PLEKHG1, PLEKHG5, PLEKHM1, PLEKHO1, PLK2, PLK3, PLOD1, PLOD2, PLOD3, PLP2, PLPP4, PLSCR4, PLVAP, PLXNA2, PLXNA3, PLXNB3, PLXND1, PMCH, PML, PMP22, PNMA2, PNPLA6, PNPO, PNRC1, POGLUT3, POLD4, POLH, POLK, POLR2L, POLR3GL, PON2, POSTN, POU6F1, PPARA, PPFIBP1, PPIAL4G, PPIC, PPM1F, PPM1M, PPP1R15A, PPP1R16B, PPP1R18, PPP1R9B, PPP2R5B, PPP3CC, PRADC1, PRCP, PRDM1, PREX1, PRICKLE4, PRKAA1, PRKACB, PRKCE, PRKCH, PRMT2, PRNP, PROCR, PROS1, PRR29, PRR5L, PRRG1, PRSS23, PRSS3, PRXL2A, PRXL2C, PSAP, PSMB8, PSMB9, PSMD9, PSME1, PSORS1C1, PTCHD4, PTGER4, PTGR1, PTGR3, PTGS1, PTGS2, PTH1R, PTPN22, PTPRB, PTPRE, PTPRM, PTTG1IP, PTX3, PURA, PUS10, PVR, PXDC1, PXDN, PXK, QNG1, QPCT, QSOX1, RAB11FIP5, RAB27A, RAB29, RAB32, RAB4B, RAB5C, RABEP2, RABIF, RAC2, RAI1, RALA, RALB, RALGAPA2, RALGDS, RAP1A, RAP1GDS1, RAPGEF3, RAPGEF4, RARB, RASGRP3, RASIP1, RASSF1, RASSF9, RBKS, RBM24, RBMS3, RCAN1, RCN1, RCN3, RDX, REEP4, RELA, RELL1, RELN, RELT, RENBP, RETSAT, RFK, RFTN1, RFTN2, RGCC, RGL1, RGS10, RGS11, RGS12, RGS19, RGS20, RGS3, RGS4, RGS5, RHOB, RHOBTB3, RHOC, RHOG, RHOJ, RIGI, RILPL1, RILPL2, RIN2, RIN3, RIOK3, RIPK3, RIPOR1, RNASE1, RNASE4, RNF103, RNF14, RNF144B, RNF149, RNF152, RNF19A, RNF19B, RNF6, RNH1, RNPEPL1, ROBO4, ROM1, RP2, RP9, RPGR, RPL10L, RPS27L, RPS6KA2, RPS6KA3, RPS6KA4, RPS6KA5, RRAGC, RRAS, RSPO3, RTL8B, RTN4RL1, RUNX1, RUSC2, RWDD1, RWDD2B, S100A10, S100A11, S100A13, S100A16, S100A6, S1PR1, SAMD14, SAMD5, SAMD9, SAMD9L, SAMSN1, SASH1, SAT1, SAT2, SBDS, SCAPER, SCARA3, SCARB2, SCARF1, SCD5, SCHIP1, SCML1, SCO2, SCP2, SCRN3, SDCBP, SDCCAG8, SDF4, SDHA, SDSL, SEC14L1, SEC14L2, SEC22B, SEL1L, SEL1L3, SELE, SELENOM, SELL, SELP, SELPLG, SEMA3F, SEMA3G, SEMA6B, SEMA6C, SERF2, SERPINB1, SERPINB6, SERPINB8, SERPINE1, SERTAD2, SETD7, SFXN3, SGCB, SGCE, SGIP1, SGMS2, SGSH, SH2B3, SH2D3C, SH3BGRL3, SH3BP5, SH3GLB1, SH3RF3, SH3TC1, SHANK3, SHB, SHCBP1, SHE, SHISA4, SHROOM4, SIAE, SIL1, SIRPA, SIRT2, SKAP2, SLC10A3, SLC10A7, SLC12A4, SLC12A6, SLC16A3, SLC16A6, SLC1A1, SLC1A4, SLC22A4, SLC25A20, SLC25A30, SLC25A43, SLC2A4RG, SLC30A4, SLC35A1, SLC35B3, SLC35D2, SLC35E4, SLC35G2, SLC38A10, SLC39A13, SLC40A1, SLC41A2, SLC43A2, SLC46A3, SLC7A7, SLC8B1, SLC9B2, SLC9D1, SLCO2A1, SLFN11, SLFN12, SLFN5, SMAD3, SMAD6, SMAD9, SMAGP, SMARCA2, SMIM29, SMPD1, SMPDL3A, SMTN, SMYD2, SNCA, SNED1, SNRK, SNX14, SNX17, SNX29, SNX3, SOAT1, SORBS2, SOX17, SOX18, SOX7, SP100, SP110, SP140L, SPAG1, SPARC, SPATA18, SPATA20, SPATA7, SPESP1, SPHK1, SPNS2, SPOCD1, SPOCK1, SPR, SPRYD3, SPSB1, SPTA1, SPTBN5, SQOR, SQSTM1, SRGN, SRPX, SRPX2, SRR, SSTR1, ST3GAL1, ST3GAL3, ST3GAL5, ST3GAL6, ST6GALNAC1, ST6GALNAC2, ST6GALNAC3, ST6GALNAC4, ST8SIA4, STAB1, STARD13, STARD8, STAT1, STAT5A, STAT6, STEAP1, STEAP1B, STIM1, STING1, STK10, STK17A, STK17B, STK32B, STOM, STOML1, STON1, STS, STX11, STX12, STYK1, SULF2, SULT1B1, SULT1C4, SULT1E1, SUMF1, SUMF2, SUN2, SUSD1, SUSD5, SUSD6, SVIL, SVIP, SWAP70, SYBU, SYNC, SYNE1, SYNE3, SYNGR2, SYNJ1, SYNJ2, SYNM, SYNPO, SYT11, SYTL4, SZT2, TACC1, TACSTD2, TAGLN2, TAL1, TAMALIN, TANC1, TANC2, TANGO2, TANK, TAOK3, TAP1, TAPBP, TAPBPL, TBC1D10B, TBC1D8, TBC1D9, TBC1D9B, TBL2, TBX18, TCAF2, TCEA2, TCEA3, TCEAL1, TCEAL3, TCEAL9, TCHP, TCIM, TCIRG1, TCN2, TCP11L2, TCTA, TDRD10, TDRD7, TECPR1, TEP1, TERF2IP, TET2, TEX264, TFEC, TFPI, TFPI2, TGFB1, TGFB1I1, TGFB2, TGFBR2, TGFBR3, TGM2, THAP2, THBD, THBS1, THBS3, THRA, THSD1, THSD4, THSD7A, TICAM1, TIE1, TIFA, TIGD6, TIMP1, TIMP2, TINAGL1, TINF2, TIPARP, TIPE1, TIPE3, TK2, TLE2, TLL1, TLN1, TLR1, TLR3, TLR4, TM2D1, TM4SF1, TM4SF18, TM6SF1, TMBIM1, TMCC3, TMED3, TMED7-TICAM2, TMED9, TMEM101, TMEM106A, TMEM107, TMEM109, TMEM120A, TMEM123, TMEM140, TMEM150C, TMEM154, TMEM171, TMEM179B, TMEM187, TMEM204, TMEM217, TMEM218, TMEM219, TMEM255B, TMEM263, TMEM273, TMEM35B, TMEM42, TMEM43, TMEM44, TMEM50B, TMEM51, TMEM54, TMEM59, TMEM62, TMEM88, TMEM9B, TMOD1, TMSB10, TMSB4X, TMTC2, TMUB2, TMX3, TMX4, TNFAIP1, TNFRSF10A, TNFRSF10B, TNFRSF10C, TNFRSF10D, TNFRSF14, TNFRSF1B, TNFSF10, TNFSF12, TNFSF15, TNFSF18, TNFSF4, TNIP1, TNRC18, TNS1, TNS2, TOLLIP, TOM1, TOM1L2, TOR4A, TOX2, TP53I3, TP53INP1, TP53INP2, TPK1, TPM2, TPP1, TPRG1L, TRADD, TRAM2, TRIM16, TRIM21, TRIM22, TRIM25, TRIM3, TRIM34, TRIM38, TRIM4, TRIM47, TRIM8, TRPM4, TRPV2, TRPV4, TSC22D3, TSC22D4, TSHZ1, TSPAN14, TSPAN15, TSPAN18, TSPAN3, TSPO, TSR3, TST, TTC13, TTC3, TTC7B, TTLL1, TUBA1A, TUBA3D, TUBA8, TUBB6, TWF1, TWSG1, TXLNB, TXNDC11, TXNDC5, TXNIP, TXNRD2, TYK2, TYMP, UACA, UAP1L1, UBA7, UBASH3B, UBE2B, UBE2J1, UBTD1, UBXN1, UBXN6, UEVLD, ULBP2, UPP1, UROD, USE1, USP18, USP3, UVRAG, VAMP3, VAMP5, VAMP8, VASH1, VCAM1, VEGFB, VEGFC, VEPH1, VIM, VPS11, VPS13C, VPS28, VPS29, VPS37B, VPS9D1, VSIR, VWF, WASHC3, WBP1L, WDFY4, WDR13, WDR47, WFS1, WIPF1, WIPI1, WLS, WNT9A, WWTR1, XIRP2, XPA, YAF2, YJU2B, YPEL2, ZBTB16, ZBTB20, ZBTB38, ZBTB4, ZBTB42, ZBTB47, ZC3H12C, ZCCHC2, ZDHHC1, ZDHHC13, ZDHHC14, ZDHHC24, ZEB1, ZEB2, ZFHX3, ZFP36, ZFP57, ZFPM1, ZFPM2, ZFYVE1, ZFYVE19, ZFYVE28, ZHX1, ZKSCAN1, ZMAT3, ZNF25, ZNF280A, ZNF337, ZNF366, ZNF436, ZNF438, ZNF446, ZNF467, ZNF469, ZNF518B, ZNF521, ZNF792, ZNF862, ZSWIM8, ZXDA
